Paper: PMC6876711 (part 3 of 4)
Gene lists read by software from the paper's tables and supplementary files (Rummagene). Names were converted to human gene symbols, whatever the organism studied; row order is not kept.

Column: EMS84316-supplement-Suppl_Table_5.csv--gene
Genes (338): CFL1 NDUFB11 PHF19 SAC3D1 SPON2 BANF1 CXCR4 POLR2G CD3D RPS3A GAPDH NONO FEN1 CD8A STMN1 SMC3 RAD21 RPS12 POP4 MATK DUT SIVA1 CD247 SERBP1 HNRNPF RPL19 RPS23 RPL28 COTL1 AKR1C3 ACTB MCM5 MAD2L1 CD38 PSIP1 DUSP1 CD74 IL2RB CCL3 CCL4 PTTG1 NAA38 RPS29 TPM4 HMGB2 RNASEH2C GZMA MT2A UBE2S HOPX HMGN2 YWHAQ CD52 CDKN3 IDH2 RPS3 NCOR2 RPS27A RRM2 CYBA UBB BAX CD7 S100A6 ANXA2 SUB1 SPOCK2 CST7 GNG5 CSNK2B SLC25A5 EBP SKA2 DBI CCDC167 RGS10 ATP5MC3 FGFBP2 NCR3 SUMO2 LSM3 HINT2 SMC2 TPI1 RPS18 GSTP1 DDX39A CALM1 DTYMK RPL5 CLSPN KLRD1 TPX2 GZMB MT-CO1 EIF3G RPL21 H4C3 PSMB9 RAC2 RPS6 UBE2C CKS1B AP2S1 HMGB1 ARPC5L TLE5 EIF5A RPLP2 LSM4 IFI16 COX5A NDUFS8 CALM3 PFN1 ZWINT PCLAF RPS16 RANBP1 XCL2 CD160 RBX1 CENPW FKBP1A GTSE1 CLIC3 CACYBP CD3G RPS8 SAE1 LITAF KLRC1 FCGR3A TYMS USP1 SNRNP25 CEBPD HNRNPA2B1 YWHAE CRIP1 SRGN MIF PRC1 EEF1A1 FCER1G NKG7 COX8A FABP5 ANP32B IGFBP7 RALY STK17A CBX5 CLIC1 CKS2 EEF1B2 RPL10 C12orf75 ARPC2 UCP2 KLF2 CDKN2D NUCB2 NASP MT-CO2 H3-3A TAGLN2 RPS2 CD3E UBE2T RPL6 PSMA4 MZT2A FXYD5 CORO1A VDAC3 TOP2A NUCKS1 RPS20 RPS13 RAN ASPM HNRNPR CD8B H2AZ1 RPL7 NUSAP1 HNRNPA3 RPL32 PCNA ARL6IP4 ATP5MF PPIA SNRPF PSME2 LDHA ANAPC11 YBX1 CHCHD2 HMGN3 TUBB HMGN1 SNRPD1 BIRC5 RPS25 SLBP HNRNPAB JAML CDT1 HNRNPA1 RPA3 CALM2 EOMES NUCLEOLIN KLRF1 PA2G4 GPR171 CCL3L3 NUDT1 LAT2 RPL34 RHOA RPL11 IFITM2 PSMB8 ANP32E LTB RHOC GADD45B PSMA2 ASF1B H2AZ2 MYL6 PTMA RPL41 MXD3 RPL9 HELLS KLRB1 CDKN2C ENO1 MCM7 LDHB PDLIM1 PPM1G ILF2 RPL23A ARPC5 UQCRQ RPL13 SH2D1A RPL26 SNRPB RPL14 KIF22 BLOC1S1 LST1 YWHAH RPS14 RPLP0 IL7R SET H2AX CCDC28B CDK1 AURKB TPT1 CTSW EFHD2 NBEAL1 TUBB4B KPNA2 CMC1 ARL6IP1 PLAC8 CCL5 RHEB PRF1 KLRG1 TYROBP RPL31 XCL1 CENPK CNN2 RPLP1 MRPL51 RNASEH2A CCNA2 SRSF3 LSM5 VIM CENPF TMEM106C RPL18A CCND3 RBMX MT-CO3 GNLY HMGA1 VDAC1 DEK RPS4X CHST12 S100A4 SMS GZMH RPL4 KIFC1 SNRPG SSRP1 CBX3 SNRPE TMPO RPL39 MZT2B ACTG1 H1-10 HPRT1 JPT1 RPS10 SMC4 RPL30 RPL13A HLA-DRB1 DNAJC9 CARHSP1 TUBA1C RPS27 IFITM1 MKI67 CD63 CENPM DNMT1 CCL4L2 TFDP1 TUBA1B MACROH2A1 TK1

Column: EMS84316-supplement-Suppl_Table_17.csv--gene
Caption: (Extended Data Fig. 9b) identified two populations of SAMes (Extended Data Fig. 9c, d, **Supplementary Table 17**)
Genes (99): MMP23B GPX3 ARHGAP15 C3 CALM2 TMEM204 CITED2 SLIT3 PTGIR CALD1 IGF1 MARCKS LTBP4 FBLN1 MASP1 TPM1 COL6A1 SFRP2 TCIM MDK DHRS3 CLU SGCA B2M COL3A1 RGS16 CTHRC1 RBP1 IGFBP7 IGFBP6 TMSB4X ITM2C VIM LGALS1 ANXA1 COL4A2 NNMT SPARCL1 SVIL CCL21 RPLP0 PPP1R14A NR4A2 GPRC5A GGT5 COX7A1 OGN OAF ALDH1A1 TSHZ2 PTGIS NBL1 DNAJB1 CCND2 COL1A2 ANXA2 ASPN MYL9 COL4A1 EDNRB CTSD LXN RBPMS OSR1 COL6A3 PCOLCE FSTL1 S100A6 CCDC80 IGFBP3 IGFBP2 RPSA BOC SERPINF1 CRABP2 HGF IGFBP4 YBX3 S100A4 VCAN MMP2 CAPZB TYROBP BST2 ADAMTSL2 C11orf96 COLEC11 RPS3 CAV1 RARRES1 COL1A1 MGP ADIRF S100A10 S100A16 ENG PLP2 STEAP1 RAMP1

Column: EMS84316-supplement-Suppl_Table_14.xlsx-Gene_per_Signature-Signature_A
Caption: markers (Fig. 4c, Supplementary Table 13), determined functional expression profiles (Extended Data Fig. 8g, **Supplementary Table 14**)
Genes (154): GNAI1 CD93 STC2 APOD DGKD ABI3 JCAD SH2D3C INHBB LYSMD2 MPRIP ARAP3 COL4A1 VASP MAGI1 LAMC1 ARHGAP29 FADS1 DYSF DOCK6 CYTH2 CX3CL1 CDH13 PLEKHA1 CMTM3 RAPGEF4 LNX1 SMOX ARHGEF15 PTPRK SH3GL1 SERPINH1 THY1 C1orf54 MTERF4 BID TYMP EIF2B4 GARRE1 ZBTB7A TOP1MT ADGRG1 CD300LG IVNS1ABP FAM219A SEMA6D SVIL LBH LAMA4 ZBTB16 PFKP HMCES IDH2 EMC10 SRRM2 TMEM204 ARHGAP18 PDGFB F2RL3 GRAMD1A ABHD17A RDH14 PRKD2 GRB10 EXOC3L2 SHROOM4 TSPAN3 CCM2 NFIC ANGPTL2 SNRNP70 NEURL1B PPM1F PKN1 TSPAN15 OLFML2A LOXL2 FMO2 COL18A1 GPIHBP1 GPR4 SQLE GADD45G NID2 TMEM183A CHST15 LY6H CDC42EP1 MCF2L PCGF2 SPARC PDGFD LOX VASH1 EHD4 CRACDL CXXC5 TIPE1 GJA1 TSPAN18 ARHGAP6 RFLNB GABRD LAYN SERPINI1 DUSP6 COL15A1 UBTD1 MYO1B P2RY8 CCND2 JUP BCL6B TNK2 TM4SF18 TCF4 HDAC7 CFAP20 HOPX C1orf35 SLC16A3 MGAT4A CPNE5 LAMB1 TMEM233 ITGA5 CXXC4 HSPG2 PXN RHBDF2 STK17A CYTL1 NDST1 KANK3 NOVA1 CYSLTR1 ODC1 SAMM50 BZW2 FMNL3 RAI14 CCNY SMAD1 EGLN1 BEX5 COL4A2 SH2B3 TNS2 ITGA2 MLEC SNAI1 PGF CA2 CA4

Column: EMS84316-supplement-Suppl_Table_14.xlsx-Gene_per_Signature-Signature_B
Caption: markers (Fig. 4c, Supplementary Table 13), determined functional expression profiles (Extended Data Fig. 8g, **Supplementary Table 14**)
Genes (892): RPL41 SRPX LAMTOR5 SELENOT BRK1 TSPO RPL23A ATP5MJ GPX4 BAX PAK2 DDIT4 NDUFB1 PSMB3 ADI1 CCDC85B ATP5MF NDUFB6 SNRPD2 AIMP1 VIM RNF7 SEC61B SYPL1 SUB1 RACK1 DUT CAST ST13 NDUFAB1 ATP5PO PSMC2 ZNF706 FKBP8 PSMB1 HNRNPF SRSF9 RPL10A RPS6 ATP5F1D EIF5A SQSTM1 CTSH COX6B1 RPL22L1 PSMA1 NDUFA3 ARL6IP5 PMPCB FEZ2 SRP9 NDUFA2 TIMM13 SNRPE RNASEH2C ATP5MK GDI2 ISCU CAV2 TMEM59 CALCRL ATP6V1F RTF2 ALDOA NDUFB8 PSMC3 RTRAF BBX VSIR ATP1B3 LAPTM4A HADHB SLCO2A1 NUCB2 PPIA RPS13 CD99 GAPDH SUMO1 ATP5ME PHPT1 CITED2 PSMB6 SRSF3 SUCLG1 GINM1 CHMP2B RPS15 ATF4 RPS9 RAB7A ANXA1 ATRAID UBE2D3 EEF1B2 EIF3L YWHAQ CFAP36 PYURF SPRY1 NDUFS8 MICOS13 PSME1 TMEM9B RPS28 NDUFA6 PAIP2 IL3RA RNASE1 RPS12 ANAPC11 RPS15A FXR1 MTUS1 RPL23 IGBP1 PPIC FKBP1A SLC25A3 TBCB NDUFA1 ANXA7 GIMAP7 UBXN4 NDUFA8 SYNPO ECH1 PTTG1IP TCEAL8 NFIB IK EMCN CPNE3 FIS1 RPS26 RPL30 LMO2 PTGES3 COX7A2 RPS17 HMGB2 RPL8 PRSS23 ATP5PB RBPJ NDUFV2 RPS4Y1 POLR2L RPS29 YBX3 PEBP1 POLR2F HTRA1 SRP72 EGFL7 SUMO2 ATOX1 HPCAL1 IER3 UQCRC2 EIF4A1 RPL26 MTDH PRMT1 PABPC1 HYAL2 IFI16 SOX18 ARPC1A PPM1G PSMD8 PPP2R1A GNG5 SET MYH9 ESAM HMGB1 TMSB4X COX7A2L HARS1 TPRKB HIGD1A NENF NDUFC2 TMA7 TXNIP PRELID1 PSMC6 RPS21 COX14 CARD16 RNH1 RPS4X ACADVL NRN1 ASS1 MORF4L1 COX7B RPS24 HNRNPA0 PRDX4 CLEC14A RBMX FDPS TUFM HSPA8 APPL1 PLP2 HSD17B11 BLOC1S1 COX6C ARL4A VDAC3 MRFAP1 EIF3M NOP10 FABP5 HNRNPA1 SNRPB MGST3 GABARAPL2 EIF3H CCT4 HNRNPA2B1 COPS9 POLR2G RRAGA SEC11A RNF181 VDAC1 RPSA DYNLRB1 ARHGDIB CCNI RAC1 MZT2B NDUFA13 LGALS1 ESD MTPN YWHAH LSM7 RFK EIF1 EIF3E CLTB SRP14 GYG1 PPP1CA RPL13 CSNK2B PSIP1 LDHA LDHB SELENOW JAM2 ACTR1B RPL5 SSB NDUFC1 ATP5PD RPS11 PDCD6 CPE SPARCL1 SNRPF XRCC6 NICOL1 TUBA1B YWHAE NBDY ENY2 DDAH2 COXFA4 ANXA11 RBIS TRAPPC1 ERH TXNL1 SNRPC TFG RHOA HSPE1 ELOC NOP53 DIPK2B DNAJA1 TBCA MRPL41 PDLIM1 SNX17 ATP6V0E1 SAP18 CDC42EP3 RAB1A KTN1 CNIH4 COMMD6 IL32 IGFBP4 BMX OSTF1 MRPL14 FLNA EDN1 H2AZ1 S100A16 EEF1A1 ARPC4 SNRPN CAV1 PGAM1 COPE KRTCAP2 CD47 SELENOM CLU SKP1 RPL6 PSMB9 DBI LAMTOR2 BTF3 HLA-DMA PKM BANF1 B2M ZNF428 EIF1AX ANXA5 ZFP36L2 LTAP1 UBA52 H3-3A PRDX6 UBE2D2 NAA10 EIF1B MAF1 PSMA3 ITM2A PSMB5 MOB4 RPL37A RPL7 UBE2E3 BSG RPL10 CAVIN1 CRBN UBL5 TPI1 PRPF40A RPS20 UBB LSM3 ARF1 RPS7 TPM4 PECAM1 PALMD LMAN2 EIF2A RPS5 ATP5F1E MAGEH1 NDUFS4 REEP5 SSR2 SLIRP TCEAL4 NEDD8 GNAI2 PSMA7 BEX4 HNRNPK NUCKS1 DPM3 SLC3A2 DSTN FN1 HNRNPC COX7A1 NBEAL1 RPS27 HEBP2 MRPL52 RPL35 CRIP2 RALB RPS23 PLAC9 PAIP1 POLR2J RPL18 IGFBP5 AHNAK SF3B2 GNAS UBE2L3 CHMP5 MDK KDELR1 NDUFB3 KRT10 ANXA4 FXYD5 HEXB IFITM2 NDUFB11 ARPC1B THOC7 C11orf58 RPL31 NHP2 NUCB1 RPL36 GSTP1 ATP5MC1 NDUFAF3 UQCC2 NDUFB2 TMEM219 ATP5PF MRPL33 SELENOH RHEB ITGA6 RBM22 VWA1 GRN MANF LXN HLA-DPB1 CALM1 CD59 SNX3 RPL13A SERPING1 PPP1R2 EDF1 NACA CIRBP SF3B5 DRAP1 MSN SNRPG SLC25A6 RPL35A INPP1 RPL19 SERF2 FABP4 LAP3 RPS10 SNRPD1 ADIRF RAB2A ZC3H15 HLA-DQB1 TMBIM4 U2SURP YBX1 GSN PLAT COX4I1 CALM2 HNRNPDL RAP1A RPL32 RAN CYB5R3 EIF4A2 EIF4B CIAO2B CAPZA2 SH3BGRL3 C1QBP UBC FBL PSMD2 NDUFA10 NDFIP1 TMEM109 HADHA UBE2E1 CARHSP1 TOMM20 TMSB10 MAGED2 IPO11 RBM3 RPL36A SOD1 TIMM8B MDH2 NAP1L1 BCAP31 CCT5 PCMT1 RPS19 OAZ1 SRSF2 HNRNPM ACTG1 PCBP1 WDR1 VPS29 SEC62 ARPC2 RPL11 TCP1 ADH5 CDC37 EIF3K AP3S1 DUSP11 ARL5A DUSP23 BZW1 HNRNPA3 C12orf57 RPLP0 MMADHC MTLN CAPNS1 LGALS3 ARF4 PPP1R14B CAVIN3 FAU PA2G4 ITGB1 HEBP1 NDUFA12 HSBP1 EPHX1 IMPDH2 STRAP TKT PET100 TAX1BP3 CHMP2A HPF1 AQP1 TUBB4B DYNLL1 PSMC5 PPIB RPS18 CNBP CFI H4C3 CD320 RPL17 RPL22 COX7C RPS8 DARS1 ZNHIT1 MACROH2A1 COX6A1 NAA38 ZFAND6 TMEM258 RAB5C ALDH2 CCT7 LARP7 CIRSR TAGLN2 NDUFB7 SF3B6 VBP1 ACAT1 TRMT112 GNB2 RPS16 CHMP4B PSMB8 RPS3 SERP1 HLA-DRA RPS27A EID1 HIGD2A UQCRB XRCC5 UXT BCAP29 WDR83OS PDHB RPL27A RWDD1 C19orf53 HHEX SP100 HSP90AB1 GIMAP4 RPL29 SSBP1 GSTK1 ATP5F1C EEF2 WDR33 IGFBP2 VWF YWHAB POLR2I TXN RPS27L KIAA1143 MRPS18B CFL1 HLA-DRB5 APRT RSF1 SNCG COPS6 AAMP LRRFIP1 CD74 RPL7A PPDPF PNPLA2 CRTAP RPS14 MYL12B LMNA CCT6A POMP RPL12 OSTC BBLN HLA-F RTN3 OST4 CCT3 RPL27 COPS8 PRRC2C EMP2 TUBA1A PRDX1 MRPL17 ANP32B PSME2 GAS6 ATP6AP2 RALA CD34 KDELR2 CST3 CCT8 UQCRQ ERP44 SSR4 ACTB OLA1 TNFSF10 CCN2 SERPINB6 PFN1 RPL24 RAMP2 GRSF1 TMEM14C CTNNAL1 STING1 SOX4 TSG101 IGFBP7 TIMMDC1 ATP5MC2 NDUFA11 CD63 SVIP CYYR1 UQCR10 RANBP1 NDUFA5 EIF3D METTL9 RPL38 SNU13 HSPD1 CHMP3 S100A11 RPL28 S100A10 SHISA5 GORASP2 SEC61G KIF5B PHB1 GTF3A PLVAP COX5B CLIC1 RPS3A GADD45GIP1 PSMD4 TOMM7 SPCS1 PFDN5 HLA-DPA1 RAB11A VGLL4 TERF2IP CHCHD2 RPL15 PARK7 TRIR NUCLEOLIN UQCR11 ATP5MC3 HNRNPD TWF2 FLOT1 PFDN2 RPLP1 DDX18 TMED9 HMGN1 OAZ2 UBE2B NDUFB10 NPM1 ARLN ENO1 DNAJB6 CALD1 SPCS2 ATP5MG PGK1 RAB13 GHITM DCTN6 CUTA NOL7 ACKR1 BTG1 RPL3 CYSTM1 PCBP2 UQCRH REXO2 NDUFS5 MYL6 PNKD GPR146 TMEM230 ARPC5 FNTA MGLL ALDH1A1 SEPTIN7 LSM2 RHOC PLSCR1 GTF3C6 S100A6 RBX1 PSMB7 RPL21 COX5A MGP GPX3 BCAM SCAND1 HSPB1 UFC1 UBXN1 RPL36AL MTCH1 PPIG NNMT ARL6IP4 MGST2 GUK1 TUBB6 NSA2 ARL6IP1 POLR1D TNFRSF1A TMEM88 NDRG1 COX8A OCIAD2 VDAC2 PRDX2 LAMTOR4 TMEM255B RPL9 DYNLT1 SSR3 FILIP1 PDCD5 SRI FKBP2 EFNA1 MYL12A RGCC MYL9 SH3BGRL HLA-DRB1 RPL34 VAPA EIF2S2 BRI3 AP2M1 EEF1D NFKBIA VKORC1 COX17 ANAPC16 SMDT1 ID3 SLU7 NDUFB4 JTB TLE5 CSTB RPL37 SERBP1 CAMLG PTMS RPS2 NME1 NMI NDUFB9 ATP5F1B FAM3C SELENOF EIF3F ARPC3 TXNDC17 ARL2 RSL24D1 EIF3G NPDC1 YIPF3 TUBB NDUFB5 LIMS1 RTN4 RCN1 GNG11 MYDGF NDUFS6 POLE4 VMA22 ROMO1 HDAC2 BCL7B PRXL2A RPL14 BEX3 UBE2L6 NRBP1 ZNF22 LAMTOR1 RPL18A RABAC1 PRDX5 VPS28 CD151 ANXA2 ECI2 RPL4 ATP6V1G1 TCEAL9 RPS25 MRPL51 GIMAP1 DAD1 HINT1 EIF5B EI24 MIF PSMA4 ELOB SELENOK OCIAD1 SLC25A5 SBDS MORF4L2 ATP5F1A PSMA2 LY6E TPM3 SCGB3A1

Column: EMS84316-supplement-Suppl_Table_14.xlsx-Gene_per_Signature-Signature_C
Caption: markers (Fig. 4c, Supplementary Table 13), determined functional expression profiles (Extended Data Fig. 8g, **Supplementary Table 14**)
Genes (421): FAM107A MECOM GABARAPL1 ARL6IP6 GOLGA7 HTATSF1 TSC22D1 PCMTD1 PGRMC1 HEY1 CPNE8 SH3GLB1 ADAMTS1 MAP3K11 STC1 MVP VEGFC SMARCA5 SCOC TOPORS MAT2B ASRGL1 RAB6A ACOT9 ARL2BP ICAM2 ADCY4 SLFN5 TMBIM1 APOL3 SMS MARCHF7 TCOF1 TACC1 SRGN KLF2 HERPUD1 DYNC1LI2 BTG2 SLC35G2 TJP1 KCTD12 RARS1 PCSK5 PPP1R10 SP110 PCM1 EMP3 PGRMC2 UBE2J1 ZNF148 IFIT3 CSNK1A1 ARL13B ID1 FGL2 DUSP1 OS9 SNX9 RSRC2 PALLD TMEM47 APLP2 CFH PPP2R2A ANXA3 THSD7A ADAMTS6 BRD2 RCN2 ZBTB38 CRIP1 LIMA1 CD9 TPR HBP1 CAT NEDD9 TAF7 JUNB IFI6 LRP10 CD58 TRIM56 WIPI2 ZBTB20 DAP TCAF1 GJA5 SERPINE2 LUC7L2 ITSN2 CHRM3 SHE EIF4H PPP1CC PPA1 ETS2 DDX5 INSIG1 CEP68 FYTTD1 SRPK2 MAST4 A2M DYNLT3 CLDND1 ABCF1 TCN2 CMTM6 GIMAP6 H3-3B HEG1 ALPL CD200 LMCD1 RAB10 MSL3 SEC22C CXCL12 MTMR14 PTMA MYO1C ARID5A AIDA DCK LRRC32 MPHOSPH10 AZIN1 PRXL2C RO60 NFE2L2 RAB14 SGCE CNOT6L SOS1 ARID4A RAPGEF1 KRCC1 TM4SF1 CHD9 FNBP1 KRAS FRYL ARHGEF3 IGF2 IWS1 YIPF5 EDNRB CEBPZ SPART TGOLN2 GNAQ ZNF467 GMPS RHOB TMOD3 PI16 C1D TMEM178A SNX4 RBM25 NR3C1 IFI44L PTPN12 RAB5A HSD17B12 PARP9 NES IGFBP3 EIF3A EPC1 SERINC3 KLF3 REST DYNC1H1 HNRNPH3 FRMD4B NOS3 KMT2E ATF6B NHERF2 TAX1BP1 HLA-B OPTN RDX CREB1 AKAP13 XAF1 RUNX1T1 ATP13A3 MMRN2 IFIT1 ADD1 KLF4 ACTR10 MX1 NCK1 RANBP2 RBM17 MIDN GATA2 CCPG1 GADD45B ACTR3 SORBS2 HYAL1 ACTN4 LTBP4 PFN2 UTRN TAP1 DNPEP TM9SF2 RAD23B PLLP MMP2 FBXL5 PLS3 PDCD6IP HLA-A RNF146 MEF2A IFITM3 C5orf24 SUN1 PPP1CB SMIM14 HSPA9 NONO HSD17B4 ARMCX3 FBLN5 SLC6A6 MFSD1 PLK2 DDX46 CAPN2 LUC7L3 PTP4A3 EXOC1 PRKX ELOVL5 JAG1 HEXIM1 YIPF4 NCKAP1 CDC42BPA SEC11C SYNE2 IFI27 ARGLU1 VOPP1 CTNNA1 PPP1R12A WAPL RBM39 STMN1 SWAP70 IER2 MSX1 EIF5 KMT2A NDUFS2 ZC3H13 ELN CXCR4 NR4A2 JAG2 HSPA2 CNOT7 G3BP1 CSDE1 SYNJ2BP DDX24 SF3B1 ZFR AGPAT1 DLL4 RNF13 SUCLG2 TCEA1 RAB18 EPHA4 PTPN14 ENTPD1 KLF10 ARF6 CTNNB1 ATP1A1 BMPR2 TMEM100 CDC50A EMP1 EIF2S3 DNAJB9 PDCD4 HSPA12B TRAM1 LIPA ITPRID2 AOPEP TIMP3 PLPBP ACTL6A STOM CCSER2 SRSF5 THBD CLDN5 CPNE2 GPBP1 PLPP1 HLA-C SON PHF20L1 PNN SLTM SMC6 AKAP9 IFITM1 ARL15 UGP2 TBC1D1 CD46 GLUL UBA3 PRKRA PAPSS1 PPP1R14A AIF1L ZEB1 TMED2 PODXL NR4A1 ICA1 SEMA3G ROCK1 CCAR1 IFNGR1 SESTD1 GFOD1 EIF4G2 CFLAR BAZ1B PLOD3 LTA4H APH1A HNRNPH2 GIMAP2 DEPP1 EIF2AK2 RAD21 PURA HBEGF TMEM115 DDX60 AAK1 PREX1 AFDN PTPRG MPC1 ADIPOR1 PIK3C2A FAM174A GLUD1 ADGRL4 RNF187 PNPT1 STAG1 EPS8 VPS26A ARID4B MAP4 NCOR1 BAZ2B PPP4R3B PCNP FLI1 AQP7 NKTR ARID5B SPTBN1 WNK1 GJA4 BDP1 IFI27L2 SAT1 MYCBP2 CCDC82 FIP1L1 CLIC2 UACA FBLN2 ATRX TNIP1 EFNB1 SPTAN1 CRYBG3 SSUH2 RASIP1 ADAM15 SLC14A1 SRSF11 GUCY1A1 EPAS1 MPHOSPH8 GOLIM4 ENPP2 PNISR YTHDC1 EFNB2 SOX17 SKIL TLE4 THSD1 FOXP1 TSC22D3 ELF1 PPP2CA RGL2

Column: EMS84316-supplement-Suppl_Table_14.xlsx-Gene_per_Signature-Signature_D
Caption: markers (Fig. 4c, Supplementary Table 13), determined functional expression profiles (Extended Data Fig. 8g, **Supplementary Table 14**)
Genes (550): RAMP3 HNRNPU PARP14 CD14 SELENOP JUND ADD3 PDE7B RCAN1 FTL LDLR LDB2 MEIS2 PDE2A SERTAD1 SYAP1 IL13RA2 ST3GAL6 CTSL PHF3 ERV3-1 LPP SH3TC1 PLAAT4 GPM6A GMFG OIT3 DLC1 ZMAT3 IRF2BPL MT1E TOMM70 BEX1 KLHDC8B INTS6 TSN FCN3 PPFIBP1 CAB39 NID1 TFPI ZNF503 ITGAV CAVIN2 HIPK2 FOS FAM107B COTL1 LRRFIP2 ERGIC1 CLTC PLSCR4 ASXL1 SSH1 SOCS2 PNRC1 KALRN GLO1 REV3L RENBP WASL FLRT2 CXCL16 RASAL2 SESN3 FSCN1 RBP1 XBP1 SLC20A1 FZD4 KLF7 PDIA5 CYBA HSP90B1 FRMD4A LY96 HDLBP SLC38A2 CLN8 FCN2 C11orf96 FGFR1 ETS1 ADGRF5 SLC27A3 ASAH1 NPL IFIT2 NRP1 CLEC4G BNIP3L WIPF1 CTSB ARHGEF12 HES1 CALHM6 HECW2 PLPP3 SMTN TMEM123 AQP3 DPYSL2 CETP MAP4K4 ITGA1 ACKR5 TGFBR3 P4HB KLF6 ACAP2 SNX5 MCAM SDCBP INMT WWP1 GIMAP8 BAZ1A ITPR1 CLTA ACP5 FNDC3B FOSB NFKBIZ BLTP1 TCIM IL4R ANPEP SMAD5 MS4A4A SNX6 MACF1 AFF4 SNRK MED10 NRP2 KDR LGMN DAZAP2 SEC63 RPN1 DNAJB1 PLTP HSP90AA1 TNFRSF10D TNS3 PLAC8 LYVE1 TMT1A SNX2 MT-ND3 BCL6 HTR2B SH3BP5 MYO10 HSPA5 ECM1 CANX GOLGB1 MDFIC SCARF1 SCARB2 MEF2C SOD2 NOTCH4 TPST2 PCSK7 SASH1 SERPINB1 MT-ATP6 TRA2B SERPINB9 OAT PROS1 CFP MAT2A APLNR TMEM192 MCL1 DNASE1L3 MT-ND2 CERT1 GBP4 NISCH SEC14L1 CLEC4M TFPI2 RALGDS DUSP5 SLC2A3 CXCL2 CCNG1 NCOA7 NT5DC1 IL1R1 STAB1 NT5E UGCG PTGS1 ADAMTS4 TSC22D4 IL6ST CNN3 VMO1 LIFR IFITM10 PVALB VAMP5 ICAM1 TMEM245 CRIM1 RSPO3 MRO PPP1R15A MAF PELI1 QKI TINAGL1 RASGRP3 C2orf69 NAMPT FAM43A ID2 PRDM1 AP2S1 TIMP2 MYCT1 TRIB1 PLXND1 ACTR2 JCHAIN MYC EPSTI1 APP JUN ANKRD36C CALR PELO SOCS3 APOC3 RGS16 AGFG2 DIXDC1 DEGS1 PDIA3 GLS ATP2B4 ZNF451 PHLDA1 ITGB5 CTTNBP2 HSPA1A APC BMP2K MATN2 DDX17 KCTD20 SLC9A9 ISG15 CTNND1 DSE TNS1 RABGAP1L STAB2 LAMP2 MT-CO1 CSRNP1 FLT1 IRF1 ITPRIP EMILIN1 USP13 BST2 FCGRT AKAP19 ZC3H11A APOA1 CMTM8 ZFP36 AP1S2 C2CD4B HOOK3 CD36 UFM1 ACP2 SERINC1 FHL1 TNFAIP3 AFF1 PGM5 FXYD6 TM2D2 DDX3X LAMP1 PCF11 SMG1 IRF2BP2 CLEC2B SERINC5 RELN REEP3 EXOC6 TBC1D15 TGM2 ATF3 SLC25A25 PLEKHG1 ZNF117 PIP4K2A CCL23 LRG1 STAT3 NTN4 ENC1 C1QTNF1 WWTR1 CNST KDM6B BMPER RFPL1 TPP1 CALU CCNL1 FOXO1 DAAM1 GSTO1 COL6A2 VAMP8 MT-ND5 ITM2B FGFR1OP2 WIPI1 PJA2 B3GNT2 PCDH12 ZCCHC24 LYPLA1 RASSF9 MT-ND4 CD82 SULT1A1 NR2F1 SPTLC2 RBMS1 CCL14 TMED3 GYPC MT-ND6 SKAP2 CTSA BASP1 RBBP6 TMEM140 EEIG1 B4GALT5 MT2A CRHBP HIF1A CCDC71L PDLIM3 FEZ1 WARS1 TRIOBP VPS13A CD4 ACSM3 CTSF KLHL5 STAG2 UPP1 NPY1R NR2F2 MT-ND1 CTSD LIMCH1 PDK4 NUPR1 GPX1 ARL5B MARCKS LPAR6 SC5D CCZ1 ERBIN PCDH17 ASAP1 PDIA6 MT-CYB MGAT1 CD200R1 CDH5 IKBIP C7 ADSS2 JMJD1C ALB TMEM37 CCDC50 CCL2 PHACTR2 MTRF1L FTH1 HLX NTS ST6GAL1 SF1 PSAP TANC1 LGALS3BP ITGA9 LGALS8 ZFP36L1 TSC22D2 MRC1 CD302 AKAP12 LRATD1 SARAF AHR TNFAIP1 ARHGAP26 NPC2 APOLD1 KAT6A NXPE3 MASP1 MS4A6A JAK1 FLT4 SNX18 LAPTM4B DDX21 ANKRD55 FAM241A ARRDC3 TMBIM6 SCAF11 INSR FYN FAM167B SEMA6A SPCS3 ARL4D RASGEF1B KBTBD2 SELP KCNK6 FCGR2B GOLGA4 DDX3Y RAP1B SFPQ PRKAR1A LEPROTL1 LYPD2 SGK1 MTSS1 PDIA4 BTNL9 RYK SLC7A8 MYADM ROBO4 TMEM165 HSPA1B SAT2 ZFYVE16 TCF7L1 CD164 IL33 PTGDS CNKSR3 HIBCH CDKN1A CLEC1B RRBP1 ENG TSPAN14 PHLDB2 LITAF WNT2 PRKD3 AKR1B1 ELK3 LRATD2 ZEB2 TEK CEBPD PCYOX1 KLF9 PPP2CB EGR1 CCND1 GATA4 CEBPB PLAAT3 TMEM106C F2R DAB2 INSIG2 ADM ANGPTL4 PIK3CA PXDN BIRC3 B4GALT1 TGFBR2 SLC40A1 MT-CO3 TPT1 BHLHE40 TIMP1 GNA14 CCDC68 RPGR BOD1L1 FAM133B SOX7 C1orf21 FUS MAN1A1 SLC12A7 TMEM70 DKK3 PLIN2 SLC25A37 DGKZ MARCKSL1 TP53I11 AP2A2 MT-CO2 EHD3 RYBP CEMIP2 PTGIS F8 GASK1B VCP HLA-E PTPRB PASK SETX TSPAN7 LDLRAD3 RAPGEF5 C6orf62 NDRG2 RND1 CD81 GTF2I PRCP

Column: EMS84316-supplement-Suppl_Table_14.xlsx-Gene_per_Signature-Signature_E
Caption: markers (Fig. 4c, Supplementary Table 13), determined functional expression profiles (Extended Data Fig. 8g, **Supplementary Table 14**)
Genes (129): NARF MRPS6 PDPN EGR3 RAB11FIP1 HOXD8 HRCT1 THBS1 PARD6G STON2 RNF141 PERP EFNA5 SH3BGRL2 HOXA7 STXBP6 PTPRE CCDC102B COLEC12 DDB2 IGF1 BLVRB FBN1 SEMA3D UNC5B ASGR1 ZNF521 TPM2 OAF USP53 C6orf141 SLPI TPD52L1 MSRB3 ABI3BP CD163L1 KCTD17 TBX1 OMG MFAP2 SLC26A4 FOXC1 SLC24A1 FOXC2 TSHZ2 CTSZ EDEM2 GLIS3 RHOJ ELAPOR2 TC2N SLC7A1 ACTN1 EGR2 PDLIM4 CCL21 TSPAN11 ENDOD1 KLHL3 VPS35L TPD52L2 C17orf67 COA8 PROX1 PLCXD3 PTX3 SHC1 SCN3B DMTN NFATC1 LYNX1 SLCO2B1 BHMT2 FHL2 IFT43 KBTBD11 SNCA MT1X BMP4 EFEMP1 LRRC1 SEMA3A FRY MFAP4 FRMD6 SULF2 ERICH1 ACKR3 THEM6 SLC38A1 DOCK5 CNTNAP3 ADAM19 HYCC1 BCAR1 MCFD2 YPEL2 WFS1 LTBP3 ATXN3 EHD2 SPHK1 RARRES2 PROCR B3GNT7 TFF3 PIEZO1 IL7 LTC4S TMEM120A CRTAC1 NFAT5 MMRN1 GALNT1 PRKAG2 CDKN2A NUDT4 TNXB CNTNAP3B MPST TPBG MPP7 TLE1 ADGRG6 ABLIM1 SRGAP3 TMOD1 TSPAN5 MYOF

Column: EMS84316-supplement-Suppl_Table_4.csv--Unnamed_0
Caption: Subpopulation markers were identified across all clusters and lineages (Fig. 1e; Supplementary Tables 3, **4**)
Genes (1043): SUB1 MT-ND5 SIL1 FEN1 SAT1 C11orf96 TNFSF13B GZMM CAV2 MANF UBB SRM FGGY CD83 CDC37 SMPD3 ATF3 STMN1 RAB13 MCAM TNFSF10 IRF8 LSM4 SPIB SEL1L LY86 TSC22D1 TSTD1 ARL2 CLEC4C PTGIR HLA-DPA1 TPI1 EBPL RPS21 ASPM TMEM176B PSME2 RPS15A JUN IGLL5 ARHGAP29 CAV1 MYL12B ACTB IFT25 ALB H3-3B MAFB LMNA ANXA4 AZGP1 ICAM2 MYLK CD36 TMEM255B PCNA KPNA2 CLDN1 HVCN1 CLPTM1L GLIS3 RPS19 CXCR4 COTL1 SNRPG ETS2 SOCS3 PALLD EMP1 AKR1C3 DNAJC9 ADIRF RRBP1 ERRFI1 HNRNPA2B1 CSTA RPL8 GPR183 SLC25A5 SH3YL1 CFL1 RBP1 RHOC LBH NDRG2 CTSB ELL2 TKT CLEC14A SELPLG CRISPLD2 IL6ST FCMR RAMP2 DNASE1L3 HNRNPF SDC4 RPL21 TESC TNFRSF12A EEF1B2 CEBPB RPL15 ECHDC2 RPL31 TTI2 PRXL2A CD247 CAVIN1 HLA-DPB1 COL4A1 S100A8 SNRPD1 GUCY1A1 NRP1 NIBAN3 TPM1 LY96 NPDC1 ACTN1 PTPRS BGN OFD1 SFRP5 IFITM1 MYCT1 LGALS2 PSAP FLOT1 MEF2C DCK TOR1AIP2 GSTP1 H2AZ2 ANXA3 ALDH1A1 PPP1R16A AMBP CCDC186 RNASE1 CORO1A NRP2 HMGB3 C3 ARPC1A PLD4 GNG11 DCN PPDPF ATP1B1 IDH2 SOX9 MS4A1 KDELR2 RPS3A PHLDA2 PKIG S100A13 COX5B DUT ZBTB20 EEF1A1 CBX3 NR0B2 IFI30 ALDH3A2 S100A16 DCDC2 CHST4 ID1 RAB32 PLAC8 IGFBP7 PHB1 TPP1 SOX4 PHGDH SOX17 PFN1 PLAC9 GZMB ELF3 PRC1 ATP5PF RPN2 HLA-DRB1 CLDN3 CXCR3 KLRD1 SELL SPCS1 FLNA TSPAN7 RGS21 RPS27A RPL37 DDOST MAP1A CXCL2 RPL32 OCIAD2 TFPI LYN PEBP1 TGFBR2 PDLIM1 CD24 CLDN5 ELK3 CTSS SMS ITGB1 CDCA8 DUSP5 CYYR1 EFNA1 EGFL7 MS4A2 VWF PLLP CYP3A5 FCGR3A HSPA5 PYHIN1 SELENOS PODXL MCM7 PDZK1IP1 MARCKSL1 CD151 MATK MMRN2 SERPINA6 SET FOS RPA3 PLP2 CKS1B CTSC CCL14 GATA2 ARID3A HLA-DQB1 CD74 DNMT1 CD34 SNCG MT-ATP6 HES1 RPSA ASF1B MT-CO3 CD79B MKI67 TPM4 TCEAL9 ANXA11 LILRB4 CHST12 BLVRB FXYD2 CALM3 ESAM ARSA CD9 CNPY3 LRP1 C1QA COLEC11 IRF4 H4C3 COX8A LMNB1 BEX3 FAM167B SOCS2 RERGL GIMAP7 TXN BLNK SUSD1 ERBB3 RPL18 BANK1 TMEM97 NCF1 TMEM106C EAF2 LGALS1 CTSG CXCL16 LAMP5 RPL29 HSPB1 CACYBP GJB1 MNDA MAPKAPK2 ROBO4 MT1M CMC1 TXNDC11 FCN3 ASGR2 RPL4 SLC12A2 CAVIN2 RPL28 DMKN PAH ATP5MK APP JPT1 PHF19 ITM2C PDIA4 CD3G SNRPB STOM CLIC3 DEFB1 MAD2L1 HLA-DMB HNRNPA1 SLC7A7 FCRL5 SERPINB6 RGS2 SSR3 RPL19 DEK PPA1 TM4SF4 TPX2 MT-ND3 GADD45B RPS12 ANXA5 CLEC7A H2AX NOTCH3 ANP32E A2M CNN3 HMGB1 ASAH1 PNOC KRTCAP3 RPL3 RHEB COXFA4L2 IDH3A PSIP1 APOH LTC4S CDK1 CRYAB SPAG4 PLEK SPCS2 COL6A1 KRT18 KRT19 IFNGR2 VTN ISG20 PRDX1 MIF UNC93B1 SOD3 NECTIN2 MEI1 LST1 MPST RPL23 RPL6 BST2 SRP14 S100A9 EGR1 CD160 IFI44L AQP1 COX7A1 SH2D1A SMC2 PLK2 HMGN3 LGALS4 FKBP14 UGT2B15 RPS2 SOD1 HERPUD1 NEXN ADAMTS1 SIVA1 ERGIC3 SERPINA1 KLF2 RNF130 PDLIM3 CD81 RAC1 RPL27A ERCC1 LDHB HLA-DRA HDC TSPAN13 MT-ND1 XCL1 CTSH RRM2 SRPRB AREG KANK2 SDF2L1 NFIB HCK RPL30 HMGN2 MKKS CCDC167 NHERF2 TK1 C5AR1 CFP CD79A LDHA ACADVL SELENOP CFTR AOPEP HDLBP S100A14 YWHAQ WFDC2 CCNA2 ANP32B SPATS2 HLA-DQA1 TM4SF1 SPTBN1 KIFC1 RPS15 LILRA4 KDR CALCRL RPL26 RPL18A PPP1CA SAT2 IFITM3 RPS13 DSTN KLF13 DHFR AIF1 CFD MT-ND2 SEC62 CD38 CD163 PRDX2 CXADR HES4 GNAS ATP1A1 RPS7 OSTC PTP4A3 CPE LPAR6 CLDN10 PSMA2 CDKN2D TAGLN2 MMP7 ARPC2 NR4A1 RPS17 MS4A6A CCDC3 RPL13A CALD1 GSN CLN8 IFITM2 SERPINA4 CARHSP1 GC PRKCB JSRP1 SCT SPINT2 IRF2BP2 EFNB2 MXD3 SPCS3 TACC3 ID3 XCL2 FAU ACTA2 USP1 SDC1 AKR1C1 ABCC3 JAM2 RAB11A NDUFC1 RPL22 ANG TIE1 CAVIN3 MPEG1 SPI1 IFI6 YBX1 SLC17A4 SPARC PPT1 SFT2D2 PERP CDT1 KDELR1 TCIM HPGDS CLU CD14 RPL11 MT-ND4 IGSF6 HMGB2 MT1E RPS28 CD3E GNG7 CD52 SERPINH1 KCTD12 FGA PTTG1 CD93 PTCRA SNRNP25 SERPING1 PPP1R12B RPLP0 SELENOW NRN1 PGF EMCN ERP29 GPX1 CENPM SNRPN DTYMK SMIM5 RPL37A TCL1A RAB31 TST IFI27 MGP PA2G4 MFGE8 SYK GMNN RPL7A CRHBP RPL39 ATP6V0B PSMB9 CPB2 PTMA ARL4A ERLEC1 CRIP1 RBP7 RACK1 CLIC1 PAXX SPINT1 LTB TIMP1 WWTR1 C12orf75 NUF2 ANKRD28 TUBB TUBB4B KLF4 RAD21 MYDGF CBX5 PCLAF IER3 LGALS3BP PPFIBP1 AP2S1 MACROH2A1 CRELD2 HSD17B2 ATOX1 CXCL1 PPP1R14A PKHD1 PLPP3 MGST3 CD37 RAC2 SPAG16 CCNB2 BRI3 CDC42EP1 RANBP1 AQP11 RGS10 CENPW RHEX RARRES2 NUCB2 CYSTM1 CLDN4 SORBS2 ARL6IP1 VWA5A RPL5 TMPO RCAN2 PPP1R14B VPREB3 LHFPL6 GLUL RPS16 KLRF1 RALY APCS FGFR3 ATG101 BKGD ADGRF5 CXCL6 STARD10 C12orf57 ACAA2 SPATS2L ADA2 TPSB2 IL3RA HLA-DRB5 NOPCHAP1 AK1 NDUFS5 LAMP2 FKBP1A TYMS HOMER2 FARP1 NUPR1 CPVL CENPK MT-CO1 CAT FKBP11 TCEAL4 SUMO2 PSMB8 DYNLL1 PLPP1 MS4A7 S100A10 PGRMC1 PTN HNRNPR LYZ SERPINF1 ZWINT PLAUR CST3 HPGD RPS20 ITGA2B EPCAM HCFC1R1 JCHAIN YWHAE GMPPB CCDC85B PPM1K RPS8 FGL2 CPA3 SRSF3 TFRC XPNPEP2 YPEL5 PRDX5 LSM5 SEC11C OAZ2 BANF1 UGCG HNRNPAB RPL35 RPL10A UQCRQ POU2F2 ZKSCAN1 PPIA NOSTRIN RNASET2 AGT KIF22 C1orf162 PTPRE CRIP2 PCBD1 CTSW KIT ATP5IF1 HLA-DMA MZT1 HYAL2 RHOB H3-3A RPS4X RPS10 TPM2 A1CF EIF4A3 PALMD FKBP2 CAPG SPRY1 CA2 UBE2C ILF2 H2AZ1 SLC4A4 LIPA COX20 SPC25 NAMPT CYB561A3 MZT2B BIRC5 BCAM FRZB AP1S2 FCER1G TMEM204 RPS25 IFI16 TPSD1 RGS1 RPS9 THBD TENT5C PILRA PRSS23 ANXA13 SPARCL1 RGS13 ENO1 PYCARD LIMCH1 ANXA2 COX7A2 BIRC3 HMMR FXYD6 SNX3 KRT7 NOTCH4 TTR HSP90B1 NUSAP1 PTPRB ARHGDIB TYMP RPL34 UBE2J1 PTMS PLVAP CDH5 EMP2 RPS5 HMOX1 ACTG1 PRF1 MAP1B TRAF4 SAMHD1 PIM2 ARHGAP24 GZMA CYB5A IRF7 SMC4 PARK7 ISYNA1 PDK1 BICC1 TPD52 SMC3 TMEM205 ZNF706 RDX RPS18 KRT8 LMO2 CSF1R INSR TSPAN8 GRN RUBCN RPL27 HPRT1 LMAN1 GEM PPIB LAPTM4A FLT1 ZEB2 PRCP HLA-E RAN RAB11FIP1 ALKAL2 CD86 MCL1 COL6A2 RPL35A XBP1 CSRP2 LMAN2 TM4SF18 SEC14L1 RAMP3 EHF HNRNPA3 MGST2 GAS6 FAM3B MT-CYB RPS23 P2RY14 RBP4 CD4 TOP2A RPLP2 KIF12 TAGLN DERL3 CD2 SKA2 IGL TUBA1B GAPT SEL1L3 LGALS9 ARPC5L ST6GALNAC4 RPS27L HNMT KCTD5 TXNDC15 PSMA4 SSR4 CHCHD10 EPAS1 NOP53 PDGFRB RGS5 TACSTD2 HM13 SERINC2 CALHM6 CKS2 FABP4 IL33 MZT2A SELENOM CCN1 RNASE6 UCP2 ENG CCDC50 ITIH2 CENPF HSPA1A RPL13 C1QB MARCKS POU2AF1 RPL12 A1BG LGALS3 PECAM1 NACA SKP1 RPS6 PDIA6 LEPROT RPS26 CD2AP LAPTM5 UBE2T PLPP2 FGL1 MGST1 YBX3 TGM2 GTSE1 ADGRL4 COX5A ZFAT SEC61G NPC2 CHPF CCND1 SLAMF7 CTSZ NDUFB4 SNRPF STX7 FAM53C TACC1 CEBPD PPM1G TIMP3 SH3BP5 CDKN3 HMGN1 ANPEP HSPG2 AURKB BCL11A IL2RB FGG TPSAB1 COMMD6 SEC61B LDB2 CALM2 ANGPTL4 CHCHD2 ATAD2 RPLP1 MAP3K7CL MPC1 MIF4GD MYH11 SLPI MFAP4 TNFRSF13B RPS6KA4 NUDT1 NR2F2 SOX18 MZB1 BUB3 VMP1 TNFRSF17 RPL23A RGS16 VSIG2 JAML ID4 CENPN ERG CSRP1 VIM COXFA4 CD302 FGFR2 FXYD1 DSP IL7R IGFBP4 MYL9 TINAGL1 HINT1 IGFBP5 SPP1 SERPINA5 UBE2S RPL9 COX7C COX4I2 GJA4 LRRC26 CD3D F8 FCGRT DDX39A CTSL CD59 SOD2 PLPP5 DLC1 COX6A1 NUCKS1 CD68 PHACTR1 FCN1 PRDX4 RPS27 TCF4 MSR1 CCDC88A EID1 TGFB1I1 DCTN3 TMEM59 HOOK2 VAMP5 CD27 PCSK7 TGFBI CDH1 GATM MT-CO2 C1QC RPS11 CLDN7 MPC2 CYBB COL4A2 MT-ND4L RUNX2 MT1F TUBA1C MFSD1 NFIC GPX3 DNAJB9 HIGD1A IL1B
